Paper: PMC10284980
Source: Rummagene, which extracts columns of genes from supplementary tables. Genes are given as human symbols even where the study used another organism, and not in the table's order.

Column: 12282_2023_Article_1458.pdf-6-m1A
Genes (10): TRMT61A TRMT6 TRMT10C YTHDF2 YTHDF3 TRMT61B ALKBH3 ALKBH1 YTHDF1 YTHDC1
